Paper: PMC12482204
Source: Rummagene, which extracts columns of genes from supplementary tables. Genes are given as human symbols even where the study used another organism, and not in the table's order.

Column: 10020_2025_Article_1358.nxml-Table_2-Target
Genes (7): CIDEB, DGAT2, HSD17B13, KHK, MTARC1, PNPLA3, SCAP
